Gene lists read by software from the paper's tables and supplementary files (Rummagene). Names were converted to human gene symbols, whatever the organism studied; row order is not kept.

Genes (105): SRC, EEF2K, PDGFRB, CRKL, SLC17A7, KCNQ5, GRID1, SORT1, ADORA1, EDNRB, PLAT, RPS6KA3, ITPR3, NTRK3, GLI3, KCNE3, EFNB1, OTOF, PDGFC, RIMS3, SLC6A19, STX1A, ARHGEF12, OPHN1, CDH2, HRH1, CASP3, HOXA1, MECP2, KLK1, MYL6, MME, SYN1, GRM5, BAIAP2, NFATC3, PRKACA, PDGFD, APP, TAP2, ROR1, GPR176, MET, CACNA1H, ADRA1B, SLC6A9, B2M, IL6ST, ADGRD1, ENPEP, BDKRB1, NAV2, FEZ1, MC1R, EGR3, RUNX3, SOS1, SNCA, KCNJ14, GNG4, EPHA5, BMPR1B, SRGAP2, NGFR, MAP2K1, SYT6, ECEL1, GRM7, ARHGEF15, SEMA5A, PTPRS, LIFR, SLC29A4, WIPF1, CACNA1B, AGTR1, NUDT14, PTGDR2, KCNE4, ABLIM2, PLXNC1, GPR25, CNTFR, MAPK1, ADGRL2, ID3, NFATC4, ECE1, CD40LG, P2RX7, ALDH9A1, ID1, DPYSL3, NR4A2, GNB1, NAALAD2, MYL3, CCL11, GFRA2, NRP2, IRS1, GNB5, NRXN2, RAP1A, BMP7
Column: oncotarget-07-5313-s006.xlsx-SUP_TABL_5-Unnamed_1
Caption: genes differentially expressed only in CD24+, and 105 genes differentially expressed only in CD44+ (**Supplementary Table S5**)

Genes (201): HPRT1, PEBP1, TRPV1, CA11, SLC6A9, PPP3CC, BMP2, SLC6A8, GABRE, CCL20, DIO2, CRK, KCNG2, ARX, CALCA, ADORA2A, TSC1, MCHR1, TACR1, PLXNB1, ADGRL3, B3GNT2, TAC1, PLXNA2, PVR, IGFBP5, PLXNA1, GPR83, HTR3B, HRH4, ADGRA2, MYLK3, ROBO1, GNG2, ABLIM1, SPON2, OPRM1, SLC6A6, RGMB, PTN, DMXL2, CR1, LRP2, PLXNA3, GCHFR, CASP3, ARL2, GNAS, NRXN1, B3GAT1, CPE, TUBB1, S1PR1, GRIN2D, SORL1, PTK2B, PDE4C, GRINA, PSPN, NTN1, INHA, MNX1, CALB2, CACNA1E, OSM, DSCAML1, NXPH4, UNC80, DAGLA, NMU, PTPRB, TGFB3, GRIK5, GNAL, RHOB, KCNH8, ID1, STXBP5L, CELSR1, SLC30A3, SLC9A1, PARK7, ARHGEF12, SYT2, GLI2, SULT2B1, KCNG1, USP33, PREP, GOT2, FGFR3, RAF1, LAMTOR3, BAIAP2, MAPK1, DPYSL5, LYNX1, ADORA2B, FGF2, HSD3B2, PTGS2, XRN1, TYRO3, NALCN, MYL9, KHSRP, SSTR2, ETV4, ARC, LIN7C, NRG1, NEFH, CHUK, VAT1, NEU3, CDC42, LIN7B, DCN, KCND3, FOXO3, CALCRL, GRIN3A, PTHLH, GAS1, SULT4A1, LIMK1, EFNA4, KCNK6, SLC6A20, STX1B, UNC13C, PTPRF, NAV1, RAB3GAP1, CAMK2B, PLAUR, SEMA4D, NRTN, OPN1SW, GABARAP, PCSK1, CACNB4, NPB, STXBP2, MAP2K1, ADRB2, ATP1A2, CLN3, CACNA1A, MAPT, UNC13B, KCNAB1, ITSN1, GLIS2, SOD2, MAGI2, GIT1, EPHA1, KIF1A, CNTN4, CALCB, SIGMAR1, CD44, CORT, GNB2, ICA1, CADPS2, MYLK, SIAH1, ARHGEF11, RAB8B, ADRB3, SLC6A7, SERPINB7, SNPH, TACR2, ROBO3, PTPN1, GRIN2A, SLC6A14, VGF, ITPR2, PPP1R1B, CNTN2, SERPINF1, RAP1B, KISS1R, SLC6A17, PCLO, TBXA2R, EPHA10, NCAM1, PTPRZ1, UBA52, LIMK2, FGFR4, SLC1A4, GFAP, SHROOM2, GRM2, SLC6A2
Column: oncotarget-07-5313-s006.xlsx-SUP_TABL_5-Unnamed_5
Caption: genes differentially expressed only in CD24+, and 105 genes differentially expressed only in CD44+ (**Supplementary Table S5**)

Genes (219): EFNB3, EPHA1, KCNH8, PKD1L2, MAGI2, SLC6A9, SULT4A1, EPHA10, NECTIN1, HTR3B, CREB1, GPR63, TBXA2R, CR1, MAPT, PLXNB2, SULT2B1, BCL2L1, CALCRL, CAMK2B, GIT1, EPHA2, ADGRL3, KCNK6, G6PD, UCN, ADORA2A, NENF, PPP1R1B, GABRE, NFAT5, ETV4, CSF1, RRAS, TGFB3, ROBO3, MTHFR, NCK2, SLC6A20, UBC, CPLX1, PPP3CC, CCL20, DIO2, SNCG, STX1B, NPB, JUNB, DPYSL4, DPYSL5, GRIA4, NSMF, PTCH2, ADGRA3, AKT1, LDB1, MDK, MCHR1, CTF1, MYLK3, ARPC1A, OPRM1, NEU3, PLXNA1, ADRB3, LIMK1, CNTN4, ARL2, SYT2, NEFH, SLC9A1, ADGRL1, LIN7B, CADPS2, GRK2, GOT2, RAC2, EEF2, PTHLH, UBB, SPTB, PTPRF, GPR37L1, TUBB3, ABL1, EGR2, SLC6A17, S1PR1, LIMK2, PPARD, GNG7, PSPN, ATP6V0D2, GNA11, BSN, NFASC, NXPH4, CALB2, GNB2, TUBB1, PLXNB1, SIAH1, NMUR1, PTPRU, SERPINB7, GRIN2A, FGF2, GNAL, TSC1, ANPEP, BRSK1, ARRB2, PTN, VAT1, SLC6A7, STXBP1, KCND3, DAGLA, PTPRB, DSCAML1, CA11, TRPV1, BAIAP2, UNC80, RAB14, CRCP, GFAP, LYNX1, RPL24, SHC3, LRP2, PDE4C, KIF1A, KCND2, FGFR3, SLC7A5, SORL1, ATP2A3, LAMTOR3, NCAM1, BCAR1, NRXN1, ADRB2, CALCA, PLAUR, CRLF1, SUFU, GPR83, PCLO, IGF1, SLC6A2, GRIN2C, MAP2K1, RGMA, ICA1, APBB1, EFNA5, ROCK2, GRM2, SEMA3B, NFATC2, SLC30A3, FGF5, GRIN3A, STXBP2, CACNB4, HPCAL1, PDGFA, GABRP, KCNG2, NRG1, SEMA4A, ITPR2, ARC, ADORA2B, GCHFR, B3GAT1, PTPRZ1, SRGAP1, GRIK5, PYGB, MAPK8IP3, ADRA2C, ARHGEF12, PCSK1, SYN2, AXL, SNPH, CACNA1G, NRTN, KALRN, GMPS, PTS, INHA, CACNA1E, PLXNA4, ID1, EFNB2, SHROOM2, STXBP5L, SPHK1, PVR, PXN, BMP2, GABBR1, ACHE, KCNAB3, NES, NALCN, EGFR, TNF, HRH4, SLC6A14, SIGMAR1, VAMP2, TYRO3, VGF, RPS6KA4, KISS1R
Column: oncotarget-07-5313-s004.xlsx-SUP_TABL_3-Unnamed_0
Caption: generated a list of 364 genes differentially expressed between cancerous and normal CD24+ cells (**Supplementary Table S3**)

Genes (143): SEMA3C, FOXO3, SSTR2, NAV1, DSTN, NEU1, GAS1, GABARAP, EFNA4, PTK2B, STK38L, ID1, GLIS2, OPN1SW, HSD3B2, RPS6KA1, MYL9, ARPC3, GNAI1, CALCB, SLC6A6, KCNAB1, SOD2, CELSR1, PPT1, SLC6A8, CHUK, MYLK, CSF2, PTGS2, CDC42, CRK, PPP3CA, DMXL2, RARA, ANG, CD44, RAF1, PSIP1, GNG5, SERPINF1, SORCS2, FGFR4, KHSRP, LIN7C, HPRT1, CPE, RPS27A, RGMB, ATP1A2, GLUL, WASL, UBA52, INSR, CASP3, NTN1, CFL2, MTOR, GPI, SDC2, NCK1, GNB4, UCHL1, LAMB1, IGFBP5, ARHGEF11, UNC13B, CACNA1A, MERTK, PTPN1, GNAS, GNAI3, B3GNT2, ABAT, RAC1, KITLG, ITPR1, GNA13, GNAI2, CORT, PLXNA2, RAB8B, SLC30A1, PEBP1, RAB10, SULT1A2, CELSR2, PTGS1, SPON2, SEMA4D, ABLIM1, VAV1, ADGRA2, CNTN2, GLI2, ASIC1, GNRH1, XPNPEP1, ANOS1, CLU, CLN3, TSPO, RHOB, IGFBP7, XRN1, GRIN2D, ITSN1, GNG12, PARK7, ROBO1, VEGFC, HTR1D, PREP, PPP3R1, MNX1, UNC13C, GLRA1, ARX, SLC1A4, SCNN1G, DCN, TAC1, KCNG1, PTPRM, PSAP, MAPK1, GRINA, SOD1, ADM, TACR1, MICAL1, TACR2, GNG11, RAB3GAP1, OSM, GLUD2, COMT, GNG2, RAP1B, PLXNA3, USP33, BAX, NMU
Column: oncotarget-07-5313-s004.xlsx-SUP_TABL_3-Unnamed_4
Caption: generated a list of 364 genes differentially expressed between cancerous and normal CD24+ cells (**Supplementary Table S3**)

Genes (6): STX1A, NRP2, KLK1, NGFR, APP, HRH1
Column: oncotarget-07-5313.nxml--Gene
Caption: database “Gene expression-Based Outcome for Breast Cancer” (GOBO) [46], which includes a cohort of **1**  List of 7 specific neurogenes differentially expressed in CD44+ cells and breast cancer subtypesKLK1NGFRHRH1NRP2APPEFNB-1STX1A

Genes (1238): MAPK1, G6PD, TFAM, SEMA4A, QRFP, GABBR2, NECTIN2, SLC22A15, SEMA4F, GPHN, SLC6A5, GRIK3, SRGAP1, SERPINA3, STXBP5, UTS2, EGR2, SCG2, MLN, PTPRK, KCNE4, AVP, PSEN1, CCR1, GPRC6A, KIR2DL1, SDC2, NXPH3, SORT1, CLOCK, KCNJ16, GLRA3, APLN, HRH4, PLXNB3, MC5R, MAG, RAB8B, AQP4, MAP2, PKDREJ, NRXN1, TACR3, ARX, PGR, GRINA, METRN, MAPT, KCNE5, CALB2, AR, EMX1, CACNB4, CRCP, SLC6A19, NFATC2, SIGMAR1, CHRM3, B2M, ID3, RAPSN, KDR, NTRK1, SLC6A12, ROR2, PFN1, MT3, MC2R, MEF2C, PTPRB, DPYSL3, TAC3, XPNPEP2, GNRH2, HTR1F, DDR1, CHRNA3, PPP3CB, RACK1, SYT4, SYN2, SHC3, MAS1L, MYLK2, SERPINF1, PSIP1, GABRE, ARRB1, SLC6A1, LRP2, SLC6A2, NUDT14, CACNA1D, CALCRL, IGF1R, PPP3R1, GRM6, GPI, CASP3, PRL, CARTPT, VASP, GRIA3, TSPO, INHA, GRIK4, PRLHR, GRPR, SLC22A6, STX1A, ALDH3A1, CCK, MLNR, PENK, WIPF1, ADORA2A, PTPRN, MC1R, HTR2C, DRD1, NTSR2, EPHB4, PHGDH, EARS2, ADGRG3, UNC119, GBX2, NRCAM, TAP2, NPR3, SEMA4G, DAO, GRIN2D, RHOB, NXPH4, MECP2, RAB3A, CNP, GNB1L, DISC1, HTR3B, UCN, P2RY14, SLC22A2, RAC3, GABRR3, PROKR2, CACNA1E, HRAS, CCKAR, KCNN2, ROCK2, FKBP1B, RORA, GNG13, SLC6A3, SOS2, NPFFR1, GRIA2, PTPRN2, SLIT1, IDE, FEZF2, SCTR, LIF, GABRG2, GLUL, HTR1E, GPR83, RAP1B, LIN7B, CRMP1, CLCF1, TRH, CACNA1G, SLC7A5, TAAR5, CPLX2, ADGRG1, KIR2DL3, NTN3, GNAQ, PKD1L1, ARHGEF12, SEMA4D, ANXA9, SORCS3, KIF5B, RHO, FGF1, GALP, EGR3, GRIK5, KIR2DL5B, ADGRL2, HCRT, ITPR3, CPLX4, REST, PPP1R1B, HTR3D, NES, CD44, KCNJ2, DBI, STX1B, LEP, JUN, KCNA4, PPT1, TSHB, GDF7, MC3R, TUBB1, BMPR1B, GDAP1, KCNJ13, HTR1D, PLXNB2, CDC42, NLN, ADGRB3, HHIP, HTR1A, AVPR1A, GAST, LIN7C, NMUR1, LIMK1, UCHL1, NPBWR1, IL1RN, PROK1, PTPRU, VEGFD, PTCH2, GNA12, IRS2, ADGRB2, HDC, PKD1L2, RAPGEF3, GALR2, CDH18, ADGRE2, UBB, DDC, MAOA, NR4A2, KLK1, NMS, GFRA3, SUFU, ROBO1, RELN, UNC13B, GAL3ST1, CCL20, ECE1, KCNJ8, EGF, PMCH, PTPRS, SLC1A2, GNG3, NTF4, PLAT, ASIP, LDB1, ATP6V0D2, ADGRF3, XRN1, SERPINB7, FEZF1, NCAM1, NRTN, ADRA2C, P2RX7, EGR1, PLXNB1, PYGB, AGRP, ERRFI1, FFAR1, CNTN2, AP3B2, BMX, SEMA5A, ADORA1, LAMTOR3, PHOX2B, CHGB, GFRA1, SSTR3, BMP2, PTCH1, AGTR2, SULT2B1, GLIS1, ARL2, FCGR2A, ROR1, TFAP2A, BCHE, SNCA, NRG1, RPS6KA4, AGTPBP1, BMP7, KCNF1, GABBR1, CAMK2B, FRS2, SDCBP, MME, CNTFR, LYNX1, ADGRG2, PNPO, HNMT, DVL1, ENPEP, FOXO3, NKX2-2, SRGAP2, RPH3A, UNC13C, EFNB3, MYLK, ADGRG4, ASIC3, AGTR1, RAB5A, PTPN2, GNG7, ARPC5L, STK36, GRM3, SRGAP3, ADRB3, TUBB3, GPR139, GCG, FOLH1, KCNJ1, EGFR, KCNB2, ISL1, QRFPR, FGFR3, KCNJ4, CAST, FPR2, KCNV2, PVALB, EPHA6, GNG4, TNC, SLC1A1, LEPR, KCNH5, MYL10, CLU, SLC6A11, GIP, PDGFRB, CNTN6, GNG10, PLG, SHH, ABL1, HRH1, SOD2, SLC6A16, NRAS, FGFR1, TRPC5, FCER1A, GLI1, ANOS1, EPHA2, PAH, LIN7A, P2RX1, AGRN, SLC9A1, CPE, GLI2, F2RL1, GSK3B, GPT, NCK1, ALDH9A1, PRKACA, GLRA1, SLC6A14, P2RX3, DIO2, EFNA3, PTH2R, GABRA5, DDR2, BSX, CMKLR1, EFNB2, VAV2, CHRNG, SLC1A4, SPR, GABRB1, PPP3CC, KCNG3, RRAS2, ITGA4, ADGRD1, MYL5, NPFFR2, LHX4, CADPS2, NKX2-1, SNPH, DSTN, GNAT1, GRIN2C, LINGO1, NRP1, STXBP2, EPHB2, RARRES1, SSTR1, SLC17A7, PTN, ATP6V1G2, NPB, PLXNA1, VAT1, RGMA, NGFR, STXBP5L, GNB5, PPFIBP1, PFN2, ABLIM1, ECE2, RET, PAFAH1B1, PTK2, MYL9, ALDH1B1, PLXNA3, DPYSL2, ABLIM3, GIT1, KCNJ3, NEUROG2, PDGFA, NRXN2, KCNJ12, TSHR, DACH1, PSAP, S1PR1, ISL2, CLN3, NTN4, GFRA2, FGF2, HTR3E, RAB3GAP1, RIC3, CCR5, DES, CPLX3, SULT1A2, SLC6A13, ALCAM, MAPK10, MAP2K1, GNRH1, OLIG1, BRS3, ABAT, FRS3, GRK2, GPR63, LAMB1, NPY, DRD3, PTK2B, DTNBP1, PTPRZ1, BDKRB1, B3GNT2, DCC, RUNX3, OPHN1, NTS, TSC1, NCK2, CRK, E2F1, GABRA2, CREB1, LSAMP, NGEF, BRSK2, TBXA2R, SLC38A1, SPTB, HCN4, BIN1, MRGPRX2, PDGFD, BCL2L1, IL6ST, CHRNA6, GCGR, MANF, GLRA2, CELSR3, TH, SLC6A18, AXL, PRLH, ACTR3, VIPR1, PLP1, CFL2, GCHFR, MCHR2, CDH2, HPCAL1, PYY, NPSR1, CACNG2, CHRNA7, UNC5B, TTR, APP, SRF, PRIMA1, EPHA5, PEA15, ARPC3, BAX, DAGLB, LRRC4C, QDPR, EEF2K, RGS3, PCLO, VAX2, GALR3, NAV2, GNAS, RNF40, CTF1, ROBO2, NRXN3, NPW, MYL4, CFL1, CHUK, INS, PPP3CA, ZIC2, P2RY1, TRPV1, MRGPRX1, CHRNB3, ELAVL4, GNB4, SLIT3, SYK, ASIC2, NMBR, ITGB1, PCSK1, OXT, KCNA3, UBC, MYL7, INSL3, ABLIM2, KCNA10, SULT1A4, IRS4, PTGER3, STK38L, SLC18A2, CHRM5, CACNA1S, HSD3B2, RAB3B, KALRN, RASA1, GNA11, DBX1, GABRD, ROBO4, ADRA2B, APOE, CRHR2, CNTN4, ADORA2B, GABRA4, P2RX4, DMD, CHL1, ACTB, MYLK4, TAAR1, ANG, IRS1, KCNA7, NAV3, FRYL, SORCS2, RAC2, RAB10, CHRNB2, MKNK1, MUSK, KIF7, UCN2, NRP2, CD40LG, CNTNAP1, GLS, GNA13, SLC5A7, MYCBP2, RPS27A, DLG4, DRD2, AVPR1B, PPFIA1, ADRA1D, RPS6KA1, GMPS, CABP4, SNAPIN, ALDH2, CR1, ATF4, GRIN3A, LPAR3, ACKR5, PAM, IGFBP7, BOC, ADGRL1, NSF, RPS6KA6, TP53, NAV1, ITSN1, ATP6V0D1, EPO, COMT, CSF2, NEO1, RAP1A, SCG5, GABRA1, KCNE2, ITPR2, CACNA1B, KCNMA1, CHRM1, CALCB, PARK7, SSTR5, ATOH1, GABRB2, ARRB2, ZACN, ROCK1, PAX6, PRPH, SLC6A8, SST, MYH10, SNCG, GDNF, SPHK1, CDH4, GRID2, PPFIA2, GRIN3B, NTN1, RGMB, OTX2, PFN3, CCKBR, CHRNA1, PNOC, SEMA6B, TBX21, CAMK2D, KCNAB2, BEX1, CRKL, MRAS, STX4, CNTN5, IGF2R, SLC6A9, GABRB3, TAC4, PXN, OAT, OXTR, CHRNE, GPR37L1, VEGFB, TBR1, GAP43, SLC5A11, HTR4, GPR25, NFAT5, GHSR, MNX1, OLIG2, EFNB1, DAGLA, ITPR1, GRM7, MYL3, TGFBR2, PDE4B, ADGRE3, DOC2A, SRC, GRIA4, NTF3, CABLES1, SV2C, CHRNA4, SYT6, MYL12B, IGF1, EPHA3, GPR50, KITLG, HOXA2, VEGFC, KCNK6, APBB1, PDE4A, RIMS4, IGF2, SEMA3C, CACNA1F, GAB1, KLKB1, DRD4, SORCS1, WDR7, GDI1, NALCN, NAALAD2, ROBO3, KHSRP, ADNP, HTR2A, SSTR4, RARA, NFATC4, AVPR2, BRSK1, TAAR8, GNAL, CYSLTR1, KCNV1, PKD1, PLXND1, L1CAM, PROKR1, MTHFR, GRM4, PROK2, PTPRR, GOT2, NOS3, KCNH7, TACR2, KCNH1, NSMF, NMUR2, PTGS1, CXCR4, INSR, PTPRG, SLIT2, TRPV4, SLC18A3, BCAR1, HPRT1, SYN1, CACNA1H, HTR1B, CNTN1, KRAS, ETV4, WNT7A, OPRL1, GLIS2, GNG5, NEU1, NPFF, TAAR6, ERC1, KCNA5, RAB3GAP2, KCND1, SULT4A1, HRH3, VLDLR, MET, CALCA, MAPK8IP3, DPYSL5, APLNR, ARC, PHOX2A, SIAH1, KCNJ14, KIR2DL5A, GRM1, GHR, LHX1, NEFM, FEZ2, PTS, ECEL1, PPARD, IFNB1, EPHA1, ADGRG6, HTR2B, EPHA7, MYL6, SULT1E1, POMC, SPON2, STX3, PREP, P2RX5, MERTK, PDGFB, KCNJ5, PTPRF, AGER, B3GAT1, NOG, PCSK2, PEBP1, ADRB1, LIFR, TRPV2, KIDINS220, AKT1, JUNB, UNC80, FGFR4, CPLX1, GMFB, CORT, STXBP1, GNAI3, CHAT, GRM8, TAC1, WASL, ARHGEF7, KCNB1, GSR, COLQ, PLXNA4, NTRK3, CALB1, TFRC, VIP, ADGRA3, BAIAP3, SEMA3B, NEFH, PTPN1, TGFB3, GNB2, KCND2, CAMK2A, ATP1A2, SULT1A1, ARPC1A, NLGN1, CELSR2, SLC8A1, SLC12A5, PDE4C, PLAUR, KCNAB3, PDYN, PPP2CA, CAMKK2, NMU, ADRA1B, SLC25A4, NFASC, TNR, ADRA2A, PCSK1N, PAX2, NECTIN1, CCR4, HCRTR1, HRH2, KIR2DL2, RPS6KA2, DSCAM, GNB1, NPS, SNAP25, C3AR1, SULT1A3, KCNMB4, NPVF, VAMP2, SLC6A20, TUBB, GCH1, AGT, BRAF, ASIC1, NOS1, GAD1, SLC22A3, SHROOM2, GABRR1, MTOR, PLXNA2, CRLF1, GRM5, KCNH2, PPP3R2, MCHR1, ADGRE1, KCNJ15, CSF1, VEGFA, DRD5, EFNA5, IGFBP2, KCNH4, ARR3, ASRGL1, SYN3, MAGI2, KCNG2, MAOB, SLC2A3, MRGPRF, CHRNA5, DBH, PLAU, GNAI2, RND1, DMXL2, RHOA, VGF, RAB8A, EDN3, CYSLTR2, GABRG1, ACHE, ARHGEF15, NXPH1, SLC39A2, IFNG, RIMS3, EPHA10, HBEGF, GLUD1, KCNQ5, IGFBP5, GABRA3, SCNN1G, LHX2, SYT5, LMX1A, ADGRV1, RAB14, ADRB2, CALCR, CLN8, GLI3, MMP9, SLC6A7, ADGRD2, USP33, ARHGEF11, KCNAB1, P2RX6, CRH, SV2B, CHRNB4, PLA2G10, KCNJ6, CTNNB1, ETV1, CDH12, PLA2G6, PTPRT, EDNRB, SOS1, CHRNA2, GLUD2, PTHLH, PPFIA3, GNAI1, ADRA1A, RAF1, LRTOMT, SEMA3D, SORL1, CELSR1, ARTN, HTR5A, RIMS1, PTH2, KCNG4, KCNN1, DSCAML1, CAMK4, ENAH, CCL17, MTNR1B, SLC17A6, RLN3, ADM, PTPRA, PLXNC1, EPHA8, NGF, NPY5R, GRP, SLC6A4, UNC5A, GALR1, FGF5, DNAJC5, LHX3, HCRTR2, NR3C1, GJA1, NFATC3, ANPEP, DCN, KLF7, SNCAIP, GRIN1, SPON1, GAD2, CA11, GPR176, SLC32A1, CHRNB1, SLC30A3, UNC13A, UNC5C, PVR, KISS1R, OTOF, P2RX2, PTGIR, UNC5D, CDH8, GHRH, PRKN, SHANK2, MBP, ADGRA2, UNCX, CACNA1A, GPR85, KCNJ10, NPTX1, OPRM1, NFATC1, OPN1SW, ADGRB1, CRHR1, NRN1, TYRO3, ESR2, GABRR2, CADPS, OPN4, FPR1, UTS2R, NMB, CHRM4, KIF1A, BAIAP2, F2RL2, IRAK1, KLK2, S100A12, GFAP, MAS1, EDNRA, GRB10, GRM2, BDNF, IL11RA, STMN1, KCNG1, EEF2, GABRP, GABRG3, PDGFC, KCNJ11, LIMK2, GRID1, FEZ1, ALDH5A1, SULT1B1, ADGRF4, CDNF, LPAR1, NTRK2, ADORA3, SYT1, HTR6, RRAS, HOXA1, NOS2, CHRNA10, KCNE3, VAV1, DNM3, PTGDR2, SLC6A6, NEU3, GRIN2A, ADGRL4, AOX1, TRPC4, NRF1, VAX1, KIF5C, NF1, PTPRM, MYLK3, ADGRG7, ADGRL3, EFNA4, MICAL1, XCR1, ACTA1, RPS6KA3, VIPR2, SSTR2, DPYSL4, MYL2, SNAP91, SLC6A17, PTGS2, FPR3, PROP1, CHRFAM7A, PC, OSM, NTNG1, GNG12, GABRA6, HTR3A, OPRK1, TNF, CDH7, MDK, PPY, KCNA6, P2RY13, SLC29A4, PFN4, CHRNA9, GRIN2B, SYT2, GAS1, NTSR1, OPRD1, PSPN, RPL24, GNG11, NXPH2, CCL11, KCNK9, MC4R, MARCKS, SLC30A1, CAMK2G, KCNK3, UBA52, PCM1, KCNJ9, CHRM2, XPNPEP1, KNG1, DRGX, PKD1L3, ZNF875, GNAT2, SOD1, APBB2, HTR3C, GNB3, TACR1, GNG2, ADGRG5, NENF, CNTF, KCNA2, ICA1, BSN, KCND3, SLC6A15, DRAXIN, CDH10, GABRQ, GLP1R, PTPN11, RAC1, MAPK14, GABARAP, SMO
Column: oncotarget-07-5313-s003.xlsx-1266_amb_omics-Query
Caption: (www.portal.genego.com), GeneCards (www.genecards.org), and Eugenes (www.eugenes.org) we generated a preliminary list of 1266 neurogenes, (**Supplementary Table S2**)

Genes (96): MRGPRX2, SORCS2, NALCN, NXPH1, KIF7, NXPH2, NPS, PLXNA4, NUDT14, ADGRD1, NAV1, NPSR1, NOG, TAAR1, KCNK6, PRLHR, UNC80, SNAPIN, PKD1L3, LMX1A, VAX1, LYNX1, UTS2R, RGMA, MAS1L, UNC5A, MYLK2, KIR2DL2, NPW, SLC6A17, PKD1L1, SLC6A19, NTF4, PPP1R1B, SUFU, SLC29A4, NFATC2, SYT6, KIR2DL5A, LHX4, QRFP, SLC22A15, PKD1L2, TAAR6, LRRC4C, PPP3R2, NGEF, NTN4, PROKR2, PRIMA1, KIR2DL5B, MCHR2, NPB, NPFFR2, TAAR8, UCN2, RAB10, PROK1, STX1B, LINGO1, RIMS4, PTH2, STK36, KIR2DL1, LRTOMT, NPBWR1, SRGAP1, SORCS1, RLN3, PFN3, NLN, QRFPR, KISS1R, PFN4, MRGPRX1, UNC5D, PROKR1, RGMB, PROK2, KCNK9, ZACN, SLC5A11, UNC13C, MRGPRF, OLIG1, MYLK4, NMS, SLC32A1, SLC6A18, STXBP5, SYT4, XRN1, NMUR2, ROBO2, UNCX, TAC4
Column: oncotarget-07-5313-s003.xlsx-1266_amb_omics-BDNFOS
Caption: (www.portal.genego.com), GeneCards (www.genecards.org), and Eugenes (www.eugenes.org) we generated a preliminary list of 1266 neurogenes, (**Supplementary Table S2**)

Genes (168): MAPK8IP3, EEF2, AKT1, IGF1, CD40LG, SYT6, RGMA, ABL1, MECP2, GPR176, CSF1, ID3, GRIN2C, GNB5, SEMA4A, KCNE4, NR4A2, BDKRB1, SYN2, MTHFR, NFATC3, STXBP1, ATP6V0D2, RAP1A, SNCG, GFRA2, EPHA2, GNA11, SRC, KCNE3, NFAT5, ANPEP, CRKL, PDGFA, EFNB3, GRM7, GABRP, PLXNB2, AGTR1, NFATC2, ENPEP, UBB, ATP2A3, SUFU, EFNB1, PPARD, SLC6A9, TNF, ADGRA3, SEMA5A, LDB1, PTS, PYGB, GNG4, SRGAP2, NSMF, EFNB2, EDNRB, KCNJ14, RAC2, GMPS, GPR37L1, FEZ1, HPCAL1, NFASC, TUBB3, VAMP2, EFNA5, GPR63, PTGDR2, GABBR1, RPL24, ARRB2, STX1A, SHC3, UBC, PXN, ABLIM2, SRGAP1, ADRA2C, ARHGEF12, CACNA1G, IL6ST, SLC17A7, PTPRU, NES, ADRA1B, EPHA5, KCND2, NRXN2, ALDH9A1, RUNX3, EGR2, RRAS, G6PD, NTRK3, GNG7, SLC6A19, NENF, SYN1, CTF1, ARHGEF15, KLK1, UCN, NFATC4, GRID1, JUNB, MDK, PRKACA, CACNA1H, MAP2K1, RARA, NGFR, ACHE, GNB1, ECE1, DPYSL4, P2RX7, GRK2, NCK2, CREB1, ROR1, NAALAD2, SEMA3B, CPLX1, BRSK1, PLXNC1, SLC29A4, ECEL1, PDGFRB, OPHN1, GRIA4, KCNAB3, BCAR1, AXL, KALRN, PTPRS, CRLF1, OTOF, FGF5, ID1, GPR25, SLC7A5, PKD1L2, LIFR, CACNA1B, GLI3, SPHK1, PTCH2, GRM5, EGFR, APBB1, CRCP, ADGRL1, RAB14, BSN, BMP7, ADGRD1, SPTB, NECTIN1, ROCK2, CNTFR, PLXNA4, ARPC1A, BCL2L1, BAIAP2, RPS6KA4, NMUR1
Column: oncotarget-07-5313-s005.xlsx-SUP_TABL_4-Unnamed_0
Caption: generated a list of 266 genes differentially expressed between cancerous and normal CD44+ cells (**Supplementary Table S4**)

Genes (98): ANG, PPP3R1, SLC30A1, PTPRM, SDC2, RPS27A, ARPC3, PTGS1, ADM, PPT1, HOXA1, SCNN1G, PLAT, MTOR, B2M, ID1, APP, GNA13, GNG12, SEMA3C, RIMS3, MYL6, VEGFC, GPI, EEF2K, MYL3, XPNPEP1, DSTN, NAV2, GNG5, BAX, COMT, BMPR1B, MET, MERTK, MME, WASL, ANOS1, RAC1, GNAI1, SULT1A2, CDH2, TAP2, TSPO, RPS6KA1, CSF2, IGFBP7, ADORA1, CLU, STK38L, PPP3CA, PDGFD, INSR, GNAI3, SORCS2, SNCA, MAPK1, NCK1, GLRA1, DPYSL3, EGR3, ADGRL2, RPS6KA3, HRH1, SOD1, IRS1, KITLG, VAV1, WIPF1, NRP2, ITPR1, NUDT14, GNG11, ABAT, PSIP1, ASIC1, NEU1, RAB10, CASP3, CFL2, CELSR2, SORT1, HTR1D, UCHL1, GNB4, KCNQ5, GLUL, PDGFC, GNRH1, MICAL1, LAMB1, SOS1, ITPR3, MC1R, PSAP, CCL11, GNAI2, GLUD2
Column: oncotarget-07-5313-s005.xlsx-SUP_TABL_4-Unnamed_4
Caption: generated a list of 266 genes differentially expressed between cancerous and normal CD44+ cells (**Supplementary Table S4**)

Paper: PMC4868688
